Paper: PMC12356745 (part 7 of 8)
Source: Rummagene, which extracts columns of genes from supplementary tables. Genes are given as human symbols even where the study used another organism, and not in the table's order.

Column: 12015_2025_10896_MOESM2_ESM.pdf-427-TNFRSF13C
Genes (43): A4GALT ARFGAP3 ARHGAP8 ATP5MGL BIK CENPM CYB5R3 CYP2D6 CYP2D7 EFCAB6 KIAA0930 MCAT MPPED1 NAGA NDUFA6 NFAM1 NUP50 PACSIN2 PARVB PARVG PHETA2 PHF21B PNPLA3 PNPLA5 POLDIP3 PRR5 RRP7A RTL6 SAMM50 SCUBE1 SEPTIN3 SERHL2 SHISAL1 SIRAL2 SMDT1 SMIM45 SULT4A1 TCF20 TSPO TTLL1 TTLL12 UPK3A WBP2NL

Column: 12015_2025_10896_MOESM2_ESM.pdf-428-SMC1B; 12015_2025_10896_MOESM2_ESM.pdf-877-ENSG00000077935
Genes (44): ADM2 ALG12 ATXN10 BRD1 CDPF1 CELSR1 CERK CIMAP1B CRELD2 DENND6B FBLN1 GRAMD4 GTSE1 HDAC10 IL17REL KLHDC7B LMF2 MAPK11 MAPK12 MIOX MLC1 MOV10L1 NCAPH2 PANX2 PIM3 PKDREJ PLXNB2 PPARA PPP6R2 RIBC2 SBF1 SCO2 SELENOO SYCE3 TAFA5 TBC1D22A TRABD TRMU TTC38 TTLL8 TUBGCP6 TYMP WNT7B ZBED4

Column: 12015_2025_10896_MOESM2_ESM.pdf-429-CPT1B
Genes (30): ACR ANOS1 ARSA ARSD ARSF ARSH ARSL CHKB CLDN34 FAM9A FAM9B GPR143 GYG2 MAPK8IP2 MXRA5 NLGN4X PNPLA4 PRKX PUDP RABL2B SHANK3 SHROOM2 STS TBL1X VCX VCX2 VCX3A VCX3B WWC3 XG

Column: 12015_2025_10896_MOESM2_ESM.pdf-430-CLCN4; 12015_2025_10896_MOESM2_ESM.pdf-879-ENSG00000073464
Genes (45): ACE2 AMELX AP1S2 ARHGAP6 ASB11 ASB9 ATXN3L BEND2 BMX CA5B CLTRN CTPS2 EGFL6 FAM9C FANCB FRMPD4 GEMIN8 GLRA2 GPM6B GRPR HCCS MAGEB17 MID1 MOSPD2 MSL3 NHS OFD1 PIGA PIR PRPS2 RAB9A RAI2 RBBP7 REPS2 S100G SCML1 SYAP1 TCEANC TLR7 TLR8 TMSB4X TRAPPC2 TXLNG VEGFD ZRSR2

Column: 12015_2025_10896_MOESM2_ESM.pdf-431-SCML2
Genes (46): ACOT9 ADGRG2 APOO ARX BCLAF3 CBLL2 CDKL5 CNKSR2 CXorf58 DCAF8L1 DCAF8L2 DDX53 EIF1AX EIF2S3 IL1RAPL1 KLHL15 KLHL34 MAGEB10 MAGEB18 MAGEB2 MAGEB5 MAGEB6 MAGEB6B MAP3K15 MAP7D2 MBTPS2 PCYT1B PDHA1 PDK3 PHEX PHKA2 POLA1 PPEF1 PPP4R3C PRDX4 PTCHD1 RPS6KA3 RS1 SAT1 SH3KBP1 SMPX SMS SUPT20HL1 SUPT20HL2 YY2 ZFX

Column: 12015_2025_10896_MOESM2_ESM.pdf-432-MAGEB3; 12015_2025_10896_MOESM2_ESM.pdf-881-ENSG00000198798
Genes (44): ATP6AP2 BCOR CASK CFAP47 CXorf38 CYBB DDX3X DMD DYNLT3 EFHC2 FAM47A FAM47B FAM47C FTHL17 FUNDC1 GK GPR34 GPR82 H2AL3 H2AP LANCL3 MAGEB1 MAGEB16 MAGEB4 MAOA MAOB MED14 MID1IP1 MPC1L NDP NR0B1 NYX OTC PPP1R2C PRRG1 RPGR SRPX SYTL5 TAB3 TASL TMEM47 TSPAN7 USP9X XK

Column: 12015_2025_10896_MOESM2_ESM.pdf-433-DUSP21; 12015_2025_10896_MOESM2_ESM.pdf-882-ENSG00000189037
Genes (45): ARAF CDK16 CFP CHST7 DIPK2B EBP ELK1 ERAS FTSJ1 GATA1 GLOD5 HDAC6 JADE3 KDM6A KRABD4 NDUFB11 PORCN RBM10 RBM3 RGN RP2 SLC38A5 SLC9A7 SPACA5 SPACA5B SSX1 SSX3 SSX4 SSX4B SSX5 SUV39H1 SYN1 TBC1D25 TIMP1 UBA1 USP11 UXT WAS WDR13 ZNF157 ZNF182 ZNF41 ZNF630 ZNF674 ZNF81

Column: 12015_2025_10896_MOESM2_ESM.pdf-434-PCSK1N
Genes (43): AKAP4 BMP15 CACNA1F CCDC120 CCDC22 CCNB3 CLCN5 DGKK FOXP3 GAGE1 GAGE10 GAGE12B GAGE12C GAGE12D GAGE12E GAGE12F GAGE12G GAGE12H GAGE12J GAGE13 GAGE2A GAGE2E GPKOW GRIPAP1 KCND1 MAGIX NUDT10 OTUD5 PAGE1 PAGE4 PIM2 PLP2 PPP1R3F PQBP1 PRAF2 PRICKLE3 SHROOM4 SLC35A2 SYP TFE3 TIMM17B USP27X WDR45

Column: 12015_2025_10896_MOESM2_ESM.pdf-435-EZHIP; 12015_2025_10896_MOESM2_ESM.pdf-884-ENSG00000187690
Genes (47): ALAS2 APEX2 CENPVL1 CENPVL2 CENPVL3 FAM120C FAM156A FAM156B FGD1 GNL3L GPR173 GSPT2 HSD17B10 HUWE1 IQSEC2 ITIH6 KANTR KDM5C MAGED1 MAGED2 MAGED4 MAGED4B MAGEH1 NUDT11 PAGE2 PAGE2B PAGE3 PAGE5 PFKFB1 PHF8 RIBC1 SMC1A SPANXN5 SSX2 SSX2B SSX7 TRO TSPYL2 TSR2 USP51 VCF2 WNK3 XAGE1A XAGE1B XAGE2 XAGE3 XAGE5

Column: 12015_2025_10896_MOESM2_ESM.pdf-436-FOXR2
Genes (46): AMER1 AR ARHGEF9 ARR3 ASB12 AWAT1 AWAT2 DGAT2L6 DLG3 EDA EDA2R EFNB1 FAAH2 GDPD2 HEPH IGBP1 KIF4A KLF8 LAS1L MSN MTMR8 NALF2 NBDY NLRP2B OPHN1 OTUD6A P2RY4 PDZD11 PJA1 RAB41 RRAGB SLC7A3 SNX12 SPIN2A SPIN2B SPIN3 SPIN4 STARD8 TEX11 UBQLN2 VSIG4 YIPF6 ZC3H12B ZC4H2 ZXDA ZXDB

Column: 12015_2025_10896_MOESM2_ESM.pdf-437-FOXO4
Genes (43): ABCB7 CDX4 CHIC1 CITED1 CXCR3 CXorf49 CXorf49B CXorf65 DMRTC1 DMRTC1B ERCC6L FAM236A FAM236B FAM236C FAM236D GCNA GJB1 HDAC8 IL2RG ITGB1BP2 MAGEE1 MAGEE2 MED12 NAP1L2 NEXMIF NHSL2 NLGN3 NONO OGT PABPC1L2A PABPC1L2B PBDC1 PHKA1 PIN4 RLIM RPS4X RTL5 SLC16A2 TAF1 UPRT ZCCHC13 ZDHHC15 ZMYM3

Column: 12015_2025_10896_MOESM2_ESM.pdf-438-FGF16; 12015_2025_10896_MOESM2_ESM.pdf-887-ENSG00000196468
Genes (46): APOOL ARL13A ATP7A ATRX BRWD3 CHM COX7B CPXCR1 CSTF2 CYLC1 CYSLTR1 DACH2 DIAPH2 FAM133A GPR174 HDX HMGN5 ITM2A KLHL4 LPAR4 MAGT1 NAP1L3 NOX1 P2RY10 PABPC5 PCDH11X PCDH19 PGAM4 PGK1 POF1B POU3F4 RPA4 RPS6KA6 RTL3 SATL1 SH3BGRL SRPX2 SYTL4 TAF9B TBX22 TENT5D TGIF2LX TNMD TSPAN6 XKRX ZNF711

Column: 12015_2025_10896_MOESM2_ESM.pdf-439-TRMT2B
Genes (43): ARMCX1 ARMCX2 ARMCX3 ARMCX4 ARMCX5 ARMCX6 BEX1 BEX2 BEX3 BEX4 BEX5 BTK CENPI DRP2 GLA GPRASP1 GPRASP2 GPRASP3 HNRNPH2 MORF4L2 NXF2 NXF2B NXF3 RAB40A RAB40AL RPL36A TAF7L TCEAL1 TCEAL2 TCEAL3 TCEAL4 TCEAL5 TCEAL6 TCEAL7 TCEAL8 TCEAL9 TCP11X1 TCP11X2 TIMM8A TMEM31 TMEM35A TMSB15A ZMAT1

Column: 12015_2025_10896_MOESM2_ESM.pdf-440-PLP1; 12015_2025_10896_MOESM2_ESM.pdf-889-ENSG00000123560
Genes (47): ACSL4 AMMECR1 ATG4A CAPN6 CHRDL1 CLDN2 COL4A5 COL4A6 CRIPTO3 DNAAF6 ESX1 FAM199X FRMPD3 GNG5B GUCY2F H2BW1 H2BW2 IL1RAPL2 IRS4 KCNE5 MID2 MORC4 NCBP2L NRK NUP62CL NXT2 PAK3 PRPS1 PSMD10 PWWP3B RAB9B RADX RBM41 RIPPLY1 RNF128 RTL9 SERPINA7 SLC25A53 TBC1D8B TEX13A TEX13B TMEM164 TMSB15B TMSB15C TSC22D3 VSIG1 ZCCHC18

Column: 12015_2025_10896_MOESM2_ESM.pdf-441-DCX; 12015_2025_10896_MOESM2_ESM.pdf-890-ENSG00000077279
Genes (44): AGTR2 AKAP14 ALG13 AMOT ATP1B4 CT47C1 CT83 DOCK11 HTR2C IL13RA1 IL13RA2 KIAA1210 KLHL13 LHFPL1 LONRF3 LRCH2 LUZP4 NDUFA1 NKAP NKRF PGRMC1 PLS3 RBMXL3 RHOXF1 RHOXF2 RHOXF2B RNF113A RPL39 RTL4 SEPTIN6 SERTM2 SLC25A43 SLC25A5 SLC6A14 SOWAHD STEEP1 TMEM255A TRPC5 TRPC5OS UBE2A UPF3B WDR44 ZBTB33 ZCCHC12

Column: 12015_2025_10896_MOESM2_ESM.pdf-442-LAMP2; 12015_2025_10896_MOESM2_ESM.pdf-891-ENSG00000005893
Genes (43): ACTRT1 AIFM1 APLN BCORL1 C1GALT1C1 CT47A1 CT47A10 CT47A11 CT47A12 CT47A2 CT47A3 CT47A4 CT47A5 CT47A6 CT47A7 CT47A8 CT47A9 CT47B1 CUL4B DCAF12L1 DCAF12L2 ELF4 GLUD2 GPR119 GRIA3 MCTS1 OCRL PRR32 RAB33A SASH3 SH2D1A SLC25A14 SMARCA1 STAG2 TENM1 TEX13C TEX13D THOC2 UTP14A XIAP XPNPEP2 ZDHHC9 ZNF280C

Column: 12015_2025_10896_MOESM2_ESM.pdf-443-RBMX2; 12015_2025_10896_MOESM2_ESM.pdf-892-ENSG00000134597
Genes (46): ARHGAP36 CCDC160 CT45A1 CT45A10 CT45A2 CT45A3 CT45A5 CT45A6 CT45A7 CT45A8 CT45A9 CT55 ENOX2 ETDA ETDB ETDC FHL1 FRMD7 GPC3 GPC4 HPRT1 HS6ST2 IGSF1 INTS6L MBNL3 MMGT1 MOSPD1 OR13H1 PABIR2 PABIR3 PHF6 PLAC1 RAP2C RTL8A RTL8B RTL8C SAGE1 SLC9A6 SMIM10 SMIM10L2A SMIM10L2B STK26 TFDP3 USP26 ZNF449 ZNF75D

Column: 12015_2025_10896_MOESM2_ESM.pdf-444-MAP7D3
Genes (44): ADGRG4 AFF2 ARHGEF6 ATP11C BRS3 CD40LG CXorf51A CXorf51B CXorf66 EOLA1 F9 FGF13 FMR1 FMR1NB GPR101 HAPSTR2 HSFX2 HSFX3 HTATSF1 IDS LDOC1 MAGEA11 MAGEA9B MAGEC1 MAGEC2 MAGEC3 MCF2 RBMX SLITRK2 SLITRK4 SOX3 SPANXA1 SPANXA2 SPANXB1 SPANXC SPANXD SPANXN1 SPANXN2 SPANXN3 SPANXN4 TMEM185A UBE2NL VGLL1 ZIC3

Column: 12015_2025_10896_MOESM2_ESM.pdf-445-HSFX1; 12015_2025_10896_MOESM2_ESM.pdf-894-ENSG00000171116
Genes (47): ATP2B3 BGN CCNQ CD99L2 CETN2 CNGA2 CSAG1 CSAG2 CSAG3 DUSP9 EOLA2 FATE1 GABRA3 GABRE GABRQ GPR50 HAUS7 HMGB3 HSFX4 MAGEA1 MAGEA10 MAGEA12 MAGEA2 MAGEA2B MAGEA3 MAGEA4 MAGEA6 MAGEA8 MAGEA9 MAMLD1 MTM1 MTMR1 NSDHL PASD1 PNCK PNMA3 PNMA5 PNMA6A PNMA6E PNMA6F PRRG3 PWWP4 TREX2 VMA21 ZFP92 ZNF185 ZNF275

Column: 12015_2025_10896_MOESM2_ESM.pdf-446-SLC6A8; 12015_2025_10896_MOESM2_ESM.pdf-895-ENSG00000130821
Genes (46): ABCD1 ARHGAP4 ATP6AP1 AVPR2 BCAP31 CTAG1A CTAG1B CTAG2 DKC1 DNASE1L1 EMD F8 FAM3A FAM50A FLNA G6PD GAB3 GDI1 H2AB1 HCFC1 IDH3G IKBKG IRAK1 L1CAM LAGE3 MECP2 MPP1 NAA10 OPN1LW OPN1MW OPN1MW2 OPN1MW3 PDZD4 PLXNA3 PLXNB3 RENBP RPL10 SLC10A3 SMIM9 SRPK3 SSR4 TAFAZZIN TEX28 TKTL1 TMEM187 UBL4A

Column: 12015_2025_10896_MOESM2_ESM.pdf-447-F8A1
Genes (28): AMELY BRCC3 CLIC2 CMC4 F8A2 F8A3 FUNDC2 H2AB2 H2AB3 MTCP1 PCDH11Y RAB39B RPS4Y1 SPRY3 SRY TBL1Y TGIF2LY TMLHE TSPY1 TSPY10 TSPY2 TSPY3 TSPY4 TSPY8 TSPY9 USP9Y VBP1 ZFY

Column: 12015_2025_10896_MOESM2_ESM.pdf-448-DDX3Y
Genes (40): BPY2 BPY2B BPY2C CDY1 CDY1B CDY2A CDY2B DAZ1 DAZ2 DAZ3 DAZ4 EIF1AY HSFY1 HSFY2 KDM5D MT-ATP6 MT-ATP8 MT-CO1 MT-CO2 MT-CO3 MT-CYB MT-ND1 MT-ND2 MT-ND3 MT-ND4 MT-ND4L MT-ND5 MT-ND6 NLGN4Y RBMY1A1 RBMY1B RBMY1D RBMY1E RBMY1F RBMY1J RPS4Y2 TMSB4Y UTY VCY VCY1B

Column: 12015_2025_10896_MOESM2_ESM.pdf-454-ENSG00000179051
Genes (43): ACTL8 AKR7A2 AKR7A3 AKR7L ALDH4A1 ALPL ARHGEF10L CAMK2N1 CAPZB CDA DDOST ECE1 EIF4G3 EMC1 FAM43B HP1BP3 HTR6 IFFO2 IGSF21 KIF17 KLHDC7A MICOS10 MRTO4 MUL1 NBPF3 OTUD3 PAX7 PINK1 PLA2G2A PLA2G2C PLA2G2D PLA2G2E PLA2G2F PLA2G5 RAP1GAP RNF186 SH2D5 SLC66A1 TAS1R2 TMCO4 UBR4 UBXN10 VWA5B1

Column: 12015_2025_10896_MOESM2_ESM.pdf-458-ENSG00000142910
Genes (43): A3GALT2 ADGRB2 AK2 AZIN2 BSDC1 CCDC28B COL16A1 CSMD2 DCDC2B EIF3I FAM167B FAM229A FNDC5 HCRTR1 HDAC1 HPCA IQCC KHDRBS1 KPNA6 LCK LOC128031832 MARCKSL1 NHSL3 PEF1 PHC2 PTP4A2 RBBP4 RNF19B S100PBP SPOCD1 SYNC TMEM234 TMEM39B TMEM54 TRIM62 TSLIG1 TSSK3 TXLNA YARS1 ZBTB8A ZBTB8B ZNF362 ZSCAN20

Column: 12015_2025_10896_MOESM2_ESM.pdf-461-ENSG00000127124
Genes (45): ARTN ATP6V0B B4GALT2 C1orf210 C1orf50 CCDC24 CCDC30 CDC20 CFAP144 CFAP57 CLDN19 DMAP1 DPH2 EBNA1BP2 ELOVL1 ERI3 ERMAP FOXJ3 GUCA2A GUCA2B HYI IPO13 KDM4A KLF17 KLF18 LOC128125817 MED8 MPL P3H1 PPCS PPIH PTPRF RIMKLA RNF220 SLC2A1 SLC6A9 ST3GAL3 SVBP SZT2 TIE1 TMEM125 TMEM269 YBX1 ZMYND12 ZNF691

Column: 12015_2025_10896_MOESM2_ESM.pdf-462-ENSG00000126106
Genes (46): AKR1A1 ARMH1 ATPAF1 BEST4 BTBD19 CCDC163 CCDC17 CYP4B1 DMBX1 DYNLT4 EFCAB14 EIF2B3 FAAH GPBP1L1 HECTD3 HPDL KIF2C KLHL27 KNCN LRRC41 LURAP1 MAST2 MKNK1 MMACHC MOB3C MUTYH NASP NSUN4 P3R3URF P3R3URF-PIK3R3 PIK3R3 PLK3 POMGNT1 PRDX1 PTCH2 RAD54L RPS8 TESK2 TEX38 TMEM275 TMEM69 TOE1 TSPAN1 UQCRH UROD ZSWIM5

Column: 12015_2025_10896_MOESM2_ESM.pdf-467-ENSG00000142867
Genes (44): BARHL2 BRDT BTBD8 C1orf146 CCN1 CDC7 CLCA1 CLCA2 CLCA4 COL24A1 DDAH1 DIPK1A EPHX4 EVI5 GBP1 GBP2 GBP3 GBP4 GBP5 GBP6 GBP7 GFI1 GLMN GTF2B HFM1 HS2ST1 KYAT3 LMO4 LOC128092251 LRRC8B LRRC8C LRRC8D ODF2L PKN2 RBMXL1 RPAP2 RPL5 SELENOF SETSIP SH3GLB1 TGFBR3 ZNF326 ZNF644 ZNHIT6

Column: 12015_2025_10896_MOESM2_ESM.pdf-468-ENSG00000143033
Genes (45): ABCA4 ABCD3 AGL ALG14 AMY1A AMY2A AMY2B ARHGAP29 BCAR3 CCDC18 CDC14A CNN3 COL11A1 DBT DNTTIP2 DPH5 DPYD DR1 EXTL2 F3 FNBP1L FRRS1 GCLM GPR88 LRRC39 OLFM3 PALMD PLPPR4 PLPPR5 PTBP2 RNPC3 RTCA RWDD3 S1PR1 SASS6 SLC30A7 SLC35A3 SLC44A3 SLC71A1 SNX7 TLCD4 TLCD4-RWDD3 TMED5 TRMT13 VCAM1

Column: 12015_2025_10896_MOESM2_ESM.pdf-472-ENSG00000273213
Genes (42): ACP6 ANKRD34A ANKRD35 BCL9 CD160 CHD1L FMO5 GJA5 GJA8 GPHRA GPHRB HJV ITGA10 LIX1L LOC128071544 NBPF10 NBPF11 NBPF12 NBPF14 NBPF15 NBPF20 NOTCH2NLA NOTCH2NLB NUDT17 NUDT4B PDZK1 PEX11B PIAS3 POLR3C POLR3GL PPIAL4D PPIAL4E PPIAL4F PPIAL4G PPIAL4H PRKAB2 RBM8A RNF115 RUMY3 RUMY4 SRGAP2B TXNIP

Column: 12015_2025_10896_MOESM2_ESM.pdf-474-ENSG00000143363
Genes (46): BNIPL C1orf56 C2CD4D CDC42SE1 CELF3 CGN CRCT1 CRNN FLG FLG2 GABPB2 HRNR LCE3B LCE3C LCE3D LCE3E LCE5A LINGO4 LYSMD1 MLLT11 MRPL9 OAZ3 PI4KB PIP5K1A POGZ PSMB4 PSMD4 RFX5 RIIAD1 RORC RPTN S100A10 S100A11 SELENBP1 SEMA6C SNX27 TCHH TCHHL1 TDRKH THEM4 THEM5 TIPE2 TMOD4 TUFT1 VPS72 ZNF687

Column: 12015_2025_10896_MOESM2_ESM.pdf-480-ENSG00000158773
Genes (44): ADAMTS4 APOA2 ARHGAP30 ATF6 B4GALT3 C1orf226 CCDC190 CFAP126 DDR2 DEDD DUSP12 FCER1G FCGR2A FCGR2B FCGR3A FCGR3B FCRLA FCRLB HSD17B7 HSPA6 KLHDC9 LMX1A MPZ NDUFS2 NECTIN4 NIT1 NOS1AP NR1I3 NUF2 OLFML2B PBX1 PCP4L1 PFDN2 PPOX RGS4 RGS5 SDHC SH2D1B SPATA46 TOMM40L UAP1 UFC1 UHMK1 USP21

Column: 12015_2025_10896_MOESM2_ESM.pdf-485-ENSG00000159166
Genes (47): ADIPOR1 ADORA1 ARL8A ATP2B4 BTG2 CHI3L1 CHIT1 CSRP1 CYB5R1 ELF3 ETNK2 FMOD GOLT1A GPR37L1 IPO9 KDM5B KISS1 KLHL12 LAX1 LGR6 LMOD1 LOC128031836 MYBPH MYOG NAV1 OPTC PHLDA3 PIK3C2B PLEKHA6 PPFIA4 PPP1R12B PPP1R15B PRELP PTPN7 RABIF REN RNPEP SHISA4 SNRPE SOX13 SYT2 TIMM17A TMEM183A TNNI1 UBE2T ZBED6 ZC3H11A

Column: 12015_2025_10896_MOESM2_ESM.pdf-494-ENSG00000214842
Genes (44): ADCY3 APOB ASXL2 ATAD2B CENPO DNAJC27 DNMT3A DTNB EFR3B FAM228A FAM228B FKBP1B GDF7 GEN1 HS1BP3 ITSN2 KCNS3 KIF3C KLHL29 LAPTM4A LDAH MATN3 MFSD2B MSGN1 NCOA1 NT5C1B NT5C1B-RDH14 OSR1 PFN4 POMC PTRHD1 PUM2 RDH14 RHOB SDC1 SF3B6 SMC6 TDRD15 TP53I3 TTC32 UBXN2A VSNL1 WDCP WDR35

Column: 12015_2025_10896_MOESM2_ESM.pdf-498-ENSG00000250565
Genes (43): ACYP2 BCL11A CALM2 CCDC85A CCDC88A CFAP36 CHAC2 CIMIP6 CLHC1 CRIPT EFEMP1 EML6 EPCAM ERLEC1 FANCL FBXO11 FOXN2 FSHR GPR75 GTF2A1L KCNK12 LHCGR MCFD2 MSH2 MSH6 MTIF2 NRXN1 PIGF PNPT1 PPP1R21 PPP4R3B PSME4 RHOQ RPS27A RTN4 SOCS5 SPTBN1 STON1 STON1-GTF2A1L STPG4 TSPYL6 TTC7A VRK2

Column: 12015_2025_10896_MOESM2_ESM.pdf-500-ENSG00000169599
Genes (43): AAK1 ADD2 ALMS1 ANKRD53 ANXA4 ATP6V1B1 C2orf42 C2orf78 CCT7 CD207 CLEC4F CYP26B1 DUSP11 DYSF EGR4 EMX1 EXOC6B FBXO41 FIGLA GMCL1 MCEE MPHOSPH10 MXD1 NAGK NAT8 NOTO PAIP2B PCBP1 PCYOX1 PRADC1 RAB11FIP5 SFXN5 SMYD5 SNRNP27 SNRPG SPR TEX261 TGFA TIA1 TIMCC TPRKB VAX2 ZNF638

Column: 12015_2025_10896_MOESM2_ESM.pdf-502-ENSG00000186854
Genes (44): ATOH8 C2orf68 CAPG CD8A CD8B CHMP3 EIF2AK3 ELMOD3 FABP1 FOXI3 GGCX GNLY IMMT KCMF1 KDM3A KRCC1 MAT2A MRPL35 PLGLB1 PLGLB2 POLR1A PTCD3 REEP1 RETSAT RGPD1 RGPD2 RMND5A RNF103 RNF103-CHMP3 RNF181 RPIA SFTPB SH2D6 SMYD1 SPMIP9 ST3GAL5 TCF7L1 TGOLN2 THNSL2 TMEM150A TMSB10 USP39 VAMP5 VAMP8

Column: 12015_2025_10896_MOESM2_ESM.pdf-511-ENSG00000152253
Genes (42): ABCB11 BBS5 CDCA7 CFAP210 CHN1 CHRNA1 CIRSR CYBRD1 DCAF17 DHRS9 DLX1 DLX2 DYNC1I2 ERICH2 FASTKD1 G6PC2 GAD1 GORASP2 GPR155 HAT1 ITGA6 KLHL41 LRP2 MAP3K20 METAP1D METTL5 METTL8 MYO3B OLA1 PDK1 PHOSPHO2 PPIG RAPGEF4 SCRN3 SLC25A12 SP3 SP5 SP9 SSB TLK1 UBR3 WIPF1

Column: 12015_2025_10896_MOESM2_ESM.pdf-517-ENSG00000163521
Genes (43): ACSL3 AP1S3 ASIC4 CCDC195 CHPF COL4A3 COL4A4 CUL3 DES DNAJB2 DNPEP DOCK10 EPHA4 FAM124B FARSB GMPPA INHA IRS1 KCNE4 MFF MOGAT1 MRPL44 NYAP2 OBSL1 PAX3 PTPRN RESP18 RHBDD1 RNF228 SCG2 SCYGR1 SERPINE2 SGPP2 SLC4A3 SPEG SPEGNB STK11IP STK16 TM4SF20 TMEM198 TUBA4A TUBA4B WDFY1

Column: 12015_2025_10896_MOESM2_ESM.pdf-529-ENSG00000114786
Genes (41): ACTR8 ACY1 ALAS1 BAP1 CACNA1D CACNA2D3 CHDH DCP1A DNAH1 DUSP7 GLT8D1 GLYCTK GNL3 IL17RB ITIH1 ITIH3 ITIH4 MUSTN1 NEK4 NISCH NT5DC2 PBRM1 PHF7 POC1A PPM1M PRKCD RFT1 RPL29 SELENOK SEMA3G SFMBT1 SPCS1 STAB1 STIMATE STIMATE-MUSTN1 TKT TLR9 TNNC1 TWF2 UQCC5 WDR82

Column: 12015_2025_10896_MOESM2_ESM.pdf-531-ENSG00000163378
Genes (44): ARL13B ARL6 ARL6IP5 C3orf38 CADM2 CGGBP1 CHMP2B CNTN3 CRYBG3 CSNK2A2IP DHFR2 EBLN2 EIF4E3 EPHA3 EPHA6 FOXP1 FRG2C FRMD4B GABRR3 GBE1 GPR27 GXYLT2 HTR1F LMOD3 LOC128031834 MDFIC2 MITF NSUN3 PDZRN3 POU1F1 PPP4R2 PROK2 PROS1 RIOX2 ROBO1 ROBO2 RYBP SHQ1 STX19 TMF1 UBA3 VGLL3 ZNF654 ZNF717

Column: 12015_2025_10896_MOESM2_ESM.pdf-532-ENSG00000196578
Genes (45): ABI3BP ADGRG7 ALCAM BBX CBLB CCDC54 CD47 CEP97 CIP2A CLDND1 CMSS1 COL8A1 CPOX DCBLD2 FILIP1L GPR15 HHLA2 IFT57 IMPG2 LNP1 LOC124906262 MYH15 NFKBIZ NIT2 NXPE3 OR5H1 OR5H14 OR5H15 OR5H2 OR5H6 OR5K1 OR5K2 OR5K3 OR5K4 PCNP RPL24 SENP7 ST3GAL6 TBC1D23 TFG TMEM45A TOMM70 TRMT10C ZBTB11 ZPLD1

Column: 12015_2025_10896_MOESM2_ESM.pdf-541-ENSG00000114450
Genes (45): ABCC5 ABCF3 ACTL6A ALG3 AP2M1 ATP11B B3GNT5 CAMK2N2 CCDC39 CHRD CLCN2 DCUN1D1 DNAJC19 DVL3 ECE2 EEF1AKMT4 EEF1AKMT4-ECE2 EIF2B5 EIF4G1 EPHB3 FAM131A FXR1 HTR3C HTR3D HTR3E KLHL24 KLHL6 LAMP3 MAGEF1 MAP6D1 MCCC1 MCF2L2 MRPL47 NDUFB5 PARL PEX5L POLR2H PSMD2 SOX2 THPO TTC14 USP13 VPS8 VWA5B2 YEATS2

Column: 12015_2025_10896_MOESM2_ESM.pdf-545-ENSG00000087269
Genes (44): ABLIM2 ACOX3 ADRA2C AFAP1 BLOC1S4 C4orf50 CFAP184 CRMP1 CYTL1 DOK7 EVC EVC2 GRK4 GRPEL1 HGFAC HTRA3 HTT JAKMIP1 KIAA0232 LOC128125818 LRPAP1 LYAR MAN2B2 MRFAP1 MRFAP1L1 MRFAP1L2 MSANTD1 MSX1 NSG1 OTOP1 PPP2R2C PSAPL1 RGS12 S100P SH3TC1 SORCS2 STK32B STX18 TADA2B TBC1D14 TMEM128 TRMT44 WFS1 ZBTB49

Column: 12015_2025_10896_MOESM2_ESM.pdf-546-ENSG00000155269
Genes (46): BOD1L1 BST1 C1QTNF7 CC2D2A CD38 CLNK CLRN2 CPEB2 CPZ DEFB131A DRD5 FAM90A26 FBXL5 FGFBP1 FGFBP2 HMX1 HS3ST1 LDB2 NKX3-2 PROM1 QDPR RAB28 SLC2A9 TAPT1 USP17L10 USP17L11 USP17L12 USP17L13 USP17L15 USP17L17 USP17L18 USP17L19 USP17L20 USP17L21 USP17L22 USP17L24 USP17L25 USP17L26 USP17L27 USP17L28 USP17L29 USP17L30 USP17L5 WDR1 ZBED11 ZNF518B

Column: 12015_2025_10896_MOESM2_ESM.pdf-551-ENSG00000132466
Genes (46): AFM AFP ALB AREG ART3 BTC CCDC158 CCNG2 CCNI CDKL2 CNOT6L CXCL1 CXCL10 CXCL11 CXCL13 CXCL2 CXCL3 CXCL5 CXCL6 CXCL8 CXCL9 EPGN EREG FAM47E FAM47E-STBD1 G3BP2 MRPL1 MTHFD2L NAAA NUP54 ODAPH PARM1 PF4 PF4V1 PPBP PPEF2 RASSF6 RCHY1 SCARB2 SDAD1 SEPTIN11 SHROOM3 SOWAHB STBD1 THAP6 USO1

Column: 12015_2025_10896_MOESM2_ESM.pdf-552-ENSG00000138759
Genes (46): ABRAXAS1 AFF1 ANTXR2 ANXA3 ARHGAP24 BMP2K BMP3 C4orf36 CDS1 CFAP299 COPS4 COQ2 DMP1 DSPP ENOPH1 FGF5 GK2 GPAT3 HELQ HNRNPD HNRNPDL HPSE HSD17B11 HSD17B13 IBSP KLHL8 LIN54 MAPK10 MRPS18C NAA11 NKX6-1 NUDT9 PAQR3 PLAC8 PRDM8 PRKG2 PTPN13 RASGEF1B SCD5 SCPPPQ1 SEC31A SLC10A6 SPARCL1 THAP9 TMEM150C WDFY3

Column: 12015_2025_10896_MOESM2_ESM.pdf-553-ENSG00000152595
Genes (43): ABCG2 ADH1A ADH1B ADH1C ADH4 ADH5 ADH6 ADH7 ATOH1 BMPR1B C4orf17 C4orf54 CCSER1 DAPP1 DNAJB14 EIF4E FAM13A GPRIN3 GRID2 HERC3 HERC5 HERC6 HPGDS LAMTOR3 METAP1 MMRN1 MTTP NAP1L5 PDHA2 PDLIM5 PIGY PKD2 PPM1K PYURF RAP1GDS1 SMARCAD1 SNCA SPP1 STPG2 TIGD2 TRMT10A TSPAN5 UNC5C

Column: 12015_2025_10896_MOESM2_ESM.pdf-567-ENSG00000164220
Genes (44): ACOT12 AGGF1 ANKRD34B AP3B1 ARSB ATG10 BHMT BHMT2 CKMT2 CMYA5 COX7C CRHBP DHFR DMGDH EDIL3 F2R F2RL1 FAM151B HAPLN1 HOMER1 JMY LHFPL2 MSH3 MTX3 OTP PDE8B RASA1 RASGRF2 RPS23 S100Z SCAMP1 SERINC5 SPZ1 SSBP2 TBCA TENT2 THBS4 TMEM167A VCAN WDR41 XRCC4 ZBED3 ZCCHC9 ZFYVE16

Column: 12015_2025_10896_MOESM2_ESM.pdf-568-ENSG00000134480
Genes (44): ADGRV1 ARB2A ARRDC3 ARSK CETN3 CHD1 EFNA5 ELL2 ERAP1 ERAP2 FAM174A FAM81B FBXL17 FER GIN1 GLRX GPR150 KIAA0825 LIX1 LNPEP LYSMD3 MACIR MBLAC2 MCTP1 MEF2C NR2F1 NUDT12 PAM PCSK1 PJA2 POLR3G POU5F2 PPIP5K2 RFESD RGMB RHOBTB3 RIOK2 SKIC3 SLCO4C1 SLCO6A1 SLF1 SPATA9 ST8SIA4 TMEM161B

Column: 12015_2025_10896_MOESM2_ESM.pdf-569-ENSG00000112893
Genes (45): AP3S1 APC ARL14EPL ATG12 CAMK4 CCDC112 CDO1 COMMD10 DCP2 DMXL1 DTWD2 EPB41L4A FAM170A FEM1C FTMT HSD17B4 KCNN2 LOX LVRN MCC NREP PGGT1B PPIC PRR16 REEP5 SEMA6A SLC25A46 SNCAIP SNX2 SNX24 SRFBP1 SRP19 STARD4 TICAM2 TMED7 TMED7-TICAM2 TMEM232 TNFAIP8 TRIM36 TSLP TSSK1B WDR36 YTHDC2 ZNF474 ZNF475

Column: 12015_2025_10896_MOESM2_ESM.pdf-572-ENSG00000271824
Genes (45): ANKHD1 ANKHD1-EIF4EBP3 BRD8 CDC23 CDC25C CTNNA1 CXXC5 CYSTM1 DNAJC18 ECSCR EGR1 ETF1 FAM13B FAM53C GFRA3 HBEGF HNRNPA0 HSPA9 IGIP KDM3B KIF20A KLHL3 LRRTM2 MATR3 MYOT MZB1 NME5 NRG2 PAIP2 PFDN1 PKD2L2 PROB1 PSD2 PURA REEP2 SIL1 SLC23A1 SLC4A9 SMIM33 SPATA24 SPOCK1 STING1 TRPC7 UBE2D2 WNT8A

Column: 12015_2025_10896_MOESM2_ESM.pdf-573-ENSG00000213523
Genes (46): APBB3 CD14 DND1 EIF4EBP3 HARS1 HARS2 IK LOC131768270 NDUFA2 PCDHA1 PCDHA10 PCDHA11 PCDHA12 PCDHA13 PCDHA2 PCDHA3 PCDHA4 PCDHA5 PCDHA6 PCDHA7 PCDHA8 PCDHA9 PCDHAC1 PCDHAC2 PCDHB1 PCDHB10 PCDHB11 PCDHB12 PCDHB13 PCDHB14 PCDHB15 PCDHB16 PCDHB2 PCDHB3 PCDHB4 PCDHB5 PCDHB6 PCDHB7 PCDHB8 PCDHB9 SLC25A2 SLC35A4 TAF7 TMCO6 WDR55 ZMAT2

Column: 12015_2025_10896_MOESM2_ESM.pdf-575-ENSG00000133706
Genes (47): ABLIM3 ADRB2 AFAP1L1 ARHGEF37 ARSI C5orf46 CAMK2A CD74 CDX1 CSF1R CSNK1A1 DPYSL3 FBXO38 GPR151 GRPEL2 HMGXB3 HTR4 IL17B JAKMIP2 MARCOL MYOZ3 NDST1 PCYOX1L PDE6A PDGFRB POU4F3 PPARGC1B PPP2R2B RBM27 RBM27-POU4F3 RPS14 SCGB3A2 SH3TC2 SLC26A2 SLC6A7 SPINK1 SPINK13 SPINK14 SPINK5 SPINK6 SPINK7 SPINK9 STK32A SYNPO TCERG1 TCOF1 TIGD6

Column: 12015_2025_10896_MOESM2_ESM.pdf-581-ENSG00000198721
Genes (42): ADTRP BLOC1S5 BMP6 C6orf52 CAGE1 CDYL DSP EDN1 EEF1E1 ELOVL2 ERVFRD-1 F13A1 FARS2 GCM2 GCNT2 GFOD1 HIVEP1 LY86 LYRM4 MAK MCUR1 NEDD9 NOL7 NRN1 PAK1IP1 PHACTR1 PPP1R3G RANBP9 RIOK1 RPP40 RREB1 SIRT5 SLC35B3 SMIM13 SNRNP48 SSR1 SYCP2L TFAP2A TMEM14B TMEM14C TMEM170B TXNDC5

Column: 12015_2025_10896_MOESM2_ESM.pdf-582-ENSG00000180537
Genes (44): ACOT13 ALDH5A1 ARMH2 ATXN1 C6orf62 CAP2 CARMIL1 CD83 CDKAL1 DCDC2 DEK DTNBP1 E2F3 FAM8A1 GMNN GMPR GPLD1 H2AC1 H2BC1 HDGFL1 ID4 JARID2 KDM1B KIAA0319 KIF13A LOC127903862 MBOAT1 MRS2 MYLIP NHLRC1 NRSN1 NUP153 PRL RBM24 RIPOR2 RNF144B SCGN SLC17A1 SLC17A3 SLC17A4 SOX4 STMND1 TDP2 TPMT

Column: 12015_2025_10896_MOESM2_ESM.pdf-585-ENSG00000204703
Genes (45): ABCF1 ATAT1 C6orf136 DHX16 FLOT1 GABBR1 GNL1 HLA-A HLA-E HLA-F HLA-G MAS1L MDC1 MOG MRPS18B NRM OR10C1 OR11A1 OR12D2 OR12D3 OR14J1 OR2H1 OR2H2 OR2I1 OR2J1 OR2J2 OR2J3 OR5V1 POLR1H PPP1R10 PPP1R11 PPP1R18 PRR3 RNF39 RPP21 TRIM10 TRIM15 TRIM26 TRIM31 TRIM39 TRIM39-RPP21 TRIM40 TUBB UBD ZFP57

Column: 12015_2025_10896_MOESM2_ESM.pdf-586-ENSG00000137331
Genes (43): ABHD16A AIF1 APOM ATP6V1G2 BAG6 C6orf15 C6orf47 CCHCR1 CDSN CSNK2B DDAH2 DDR1 DDX39B GPANK1 GTF2H4 HLA-B HLA-C LST1 LTA LTB LY6G5B LY6G5C LY6G6C LY6G6D LY6G6F LY6G6F-LY6G6D MCCD1 MICA MICB MPIG6B MUC21 MUC22 MUCL3 NCR3 NFKBIL1 POU5F1 PRRC2A PSORS1C1 PSORS1C2 SFTA2 TCF19 TNF VARS2

Column: 12015_2025_10896_MOESM2_ESM.pdf-590-ENSG00000156639
Genes (42): APOBEC2 BTBD9 BYSL C6orf132 CCND3 CIMIP3 DAAM2 DNAH8 FOXP4 FRS3 GLO1 GLP1R GUCA1A GUCA1ANB-GUCA1A GUCA1B KCNK16 KCNK17 KCNK5 KIF6 LRFN2 MDFI MED20 MOCS1 MRPS10 NCR2 NFYA OARD1 PGC PRICKLE4 SAYSD1 TAF8 TFEB TOMM6 TREM1 TREM2 TREML1 TREML2 TREML4 TRERF1 TSPO2 UNC5CL USP49

Column: 12015_2025_10896_MOESM2_ESM.pdf-593-ENSG00000096092
Genes (47): ADGRB3 B3GAT2 BAG2 BEND6 BMP5 CILK1 COL19A1 COL21A1 COL9A1 DST ELOVL5 EYS FAM135A FBXO9 FKBP1C GCLC GCM1 GFRAL GSTA1 GSTA2 GSTA3 GSTA4 GSTA5 HCRTR2 HMGCLL1 KHDRBS2 KIAA1586 KLHL31 LGSN LMBRD1 LOC127898563 LOC128031835 LOC128092246 LOC128125822 LRRC1 MLIP OGFRL1 PHF3 PRIM2 PTP4A1 RAB23 SACK1B SDHAF4 SMAP1 TINAG ZC3H11C ZNF451

Column: 12015_2025_10896_MOESM2_ESM.pdf-599-ENSG00000112282
Genes (45): AHI1 ALDH8A1 ARFGEF3 BCLAF1 CCN2 CTAGE9 ENPP1 ENPP3 EYA4 HBS1L HEBP2 IFNGR1 IL20RA IL22RA2 LOC128092253 MAP3K5 MAP7 MOXD1 MTFR2 MYB NHSL1 OLIG3 OR2A4 PBOV1 PDE7B PERP PEX7 RPS12 SGK1 SLC18B1 SLC2A12 SLC35D3 SMIM28 STX7 TAAR1 TAAR2 TAAR5 TAAR6 TAAR8 TAAR9 TBPL1 TCF21 TNFAIP3 VNN1 VNN2

Column: 12015_2025_10896_MOESM2_ESM.pdf-604-ENSG00000157954
Genes (47): ACTB AGMO AIMP2 ANKRD61 ARL4A C1GALT1 C7orf78 CCZ1 CCZ1B COL28A1 COXFA4 CYTH3 DAGLB DGKB EIF2AK1 ETV1 FAM220A FBXL18 FSCN1 GLCCI1 GRID2IP ICA1 INTS15 KDELR2 MIOS NXPH1 OCM PHF14 PMS2 RAC1 RNF216 RPA3 RSPH10B RSPH10B2 SCIN SLC29A4 SMIM10L3 THSD7A TMEM106B TNRC18 UMAD1 USP42 VWDE ZDHHC4 ZNF12 ZNF316 ZNF853

Column: 12015_2025_10896_MOESM2_ESM.pdf-608-ENSG00000241127
Genes (45): ADCY1 AEBP1 BLVRA C7orf25 CAMK2B CCM2 CDK13 COA1 DBNL DDX56 FASTKD4 GCK GLI3 H2AZ2 HECW1 IGFBP1 IGFBP3 INHBA MPLKIP MRPL32 MRPS24 MYL7 MYO1G NACAD NPC1L1 NUDCD3 OGDH PGAM2 POLD2 POLM PPIA PSMA2 PURB RALA RAMP3 SPDYE1 STK17A SUGCT SYSRN TMED4 UBE2D4 URGCP URGCP-MRPS24 YKT6 ZMIZ2

Column: 12015_2025_10896_MOESM2_ESM.pdf-609-ENSG00000136205
Genes (42): ABCA13 C7orf57 CCT6A CDC14C CHCHD2 COBL DDC EGFR FIGNL1 GRB10 HUS1 IKZF1 LANCL2 MRPS17 NIPSNAP2 NUPR2 PHKG1 PKD1L1 POM121L12 PSPH SEC61G SEPTIN14 SPMIP7 SUMF2 SUN3 UPP1 VOPP1 VSTM2A VWC2 ZNF107 ZNF138 ZNF273 ZNF479 ZNF679 ZNF680 ZNF713 ZNF716 ZNF722 ZNF727 ZNF735 ZNF736 ZPBP

Column: 12015_2025_10896_MOESM2_ESM.pdf-614-ENSG00000130429
Genes (44): AP4M1 ATP5MF ATP5MF-PTCD1 AZGP1 BUD31 CNPY4 COPS6 CPSF4 CYP3A4 CYP3A43 CYP3A5 CYP3A7 CYP3A7-CYP3A51P GAL3ST4 GJC3 GPC2 LAMTOR4 MBLAC1 MCM7 MEPCE OR2AE1 PDAP1 PILRA PILRB PPP1R35 PTCD1 PVRIG SPACDR SPDYE3 STAG3 TAF6 TMEM225B TRAPPC14 TRIM4 ZBED8L ZCWPW1 ZKSCAN1 ZKSCAN5 ZNF3 ZNF394 ZNF655 ZNF789 ZSCAN21 ZSCAN25

Column: 12015_2025_10896_MOESM2_ESM.pdf-616-ENSG00000284981
Genes (40): ARMC10 ATXN7L1 BCAP29 CBLL1 CCDC71L CDHR3 COG5 DLD DNAJC2 DUS4L DUS4L-BCAP29 EFCAB10 FAM185A FBXL13 GPR22 HBP1 KMT2E LHFPL3 LRRC17 NAMPT NAPEPLD ORC5 PIK3CG PMPCB POLR2J2 POLR2J3 PRKAR2B PSMC2 PUS7 RASA4 RELN RINT1 SLC26A3 SLC26A4 SLC26A5 SPDYE2 SPDYE2B SRPK2 SYPL1 UPK3BL1

Column: 12015_2025_10896_MOESM2_ESM.pdf-617-ENSG00000091136
Genes (41): AASS ANKRD7 ASZ1 CAPZA2 CAV1 CAV2 CFTR CPED1 CTTNBP2 DNAJB9 DOCK4 FAM3C FEZF1 FOXP2 GPR85 IFRD1 IMMP2L ING3 KCND2 LAMB4 LOC128031837 LRRN3 LSM8 LSMEM1 MDFIC MET NRCAM PNPLA8 PPP1R3A PTPRZ1 SAMTOR SMIM30 ST7 TES TFEC THAP5 TMEM168 TSPAN12 WNT16 WNT2 ZNF277

Column: 12015_2025_10896_MOESM2_ESM.pdf-622-ENSG00000292271
Genes (34): ARHGEF35 CASP2 CLCN1 CTAGE15 CTAGE4 CTAGE6 EPHA1 EPHB6 FAM131B GSTK1 KEL OR2A12 OR2A14 OR2A2 OR2A25 OR2A42 OR2A5 OR2F1 OR2F2 OR6B1 OR6V1 OR9A2 PIP SOFU1 TAS2R39 TAS2R40 TAS2R41 TAS2R60 TCAF1 TCAF2 TMEM139 TRPV5 TRPV6 ZYX

Column: 12015_2025_10896_MOESM2_ESM.pdf-623-ENSG00000243896
Genes (44): ABCB8 ACTR3C AOC1 ARHGEF5 ASIC3 ATG9B ATP6V0E2 C7orf33 CNTNAP2 CTAGE8 CUL1 EZH2 GIMAP1 GIMAP1-GIMAP5 GIMAP2 GIMAP4 GIMAP5 GIMAP6 GIMAP7 GIMAP8 KCNH2 KRABD3 LOC728743 LRRC61 NOBOX NOS3 OR2A1 PDIA4 RARRES2 REPIN1 TMEM176A TMEM176B TPK1 ZNF212 ZNF282 ZNF398 ZNF425 ZNF467 ZNF746 ZNF775 ZNF777 ZNF783 ZNF786 ZNF862

Column: 12015_2025_10896_MOESM2_ESM.pdf-624-ENSG00000164885
Genes (44): ABCF2 ABCF2-H2BK1 ACTR3B AGAP3 ASB10 CHPF2 CNPY1 CRYGN DNAJB6 DPP6 DRC11L DYNC2I1 EN2 ESYT2 FASTK GALNT11 GALNTL5 GBX1 H2BK1 HTR5A INSIG1 KMT2C LMBR1 LOC128092247 MNX1 NCAPG2 NOM1 NUB1 OR4F21 PAXIP1 PRKAG2 PTPRN2 RBM33 RHEB RNF32 SHH SLC4A2 SMARCD3 TMUB1 UBE3C VIPR2 WDR86 XRCC2 ZNF596

Column: 12015_2025_10896_MOESM2_ESM.pdf-626-ENSG00000285657
Genes (44): BLK C8orf74 CLDN23 CTSB DEFB103A DEFB104A DEFB105A DEFB106A DEFB107A DEFB130B DEFB134 DEFB135 DEFB136 DEFB4A ERI1 FAM167A FAM90A10 FAM90A11 FAM90A12 FAM90A24 FAM90A9 FDFT1 GATA4 MFHAS1 MSRA MTMR9 NEIL2 PINX1 PPP1R3B PRAG1 PRR23D2 PRSS51 PRSS55 RP1L1 SLC35G5 SOX7 SPAG11A TNKS USP17L3 USP17L7 USP17L8 XKR6 ZNF705B ZNF705D

Column: 12015_2025_10896_MOESM2_ESM.pdf-629-ENSG00000120907
Genes (43): CCDC25 CHRNA2 CLU DCTN6 DUSP26 DUSP4 ELP3 EPHX2 ESCO2 EXTL3 FBXO16 FZD3 GSR GTF2E2 HMBOX1 INTS9 KIF13B LEPROTL1 LOC128092250 MAK16 MBOAT4 NRG1 NUGGC PBK PNOC POFUT3 PPP2CB PTK2B PURG RBPMS RNF122 SARAF SCARA3 SCARA5 SMIM18 STMN4 TEX15 TRIM35 TTI2 UBXN8 UNC5D WRN ZNF395

Column: 12015_2025_10896_MOESM2_ESM.pdf-638-ENSG00000280326
Genes (43): ADGRB1 ARC C8orf90 CYP11B1 CYP11B2 DENND3 EEF1D GFUS GLI4 GML GPIHBP1 GPR20 GSDMD JRK LY6D LY6E LY6H LY6K LY6L LY6S LYNX1 LYNX1-SLURP2 LYPD2 MAFA MROH5 MROH6 NAPRT PSCA PTK2 PTP4A3 PYCR3 RHPN1 SLC45A4 SLURP1 SLURP2 THEM6 TIGD5 TOP1MT TSNARE1 ZC3H3 ZFP41 ZNF623 ZNF696
